Paper: PMC3334603
Gene lists read by software from the paper's tables and supplementary files (Rummagene). Names were converted to human gene symbols, whatever the organism studied; row order is not kept.

Column: gb-2011-12-11-r117-S1.XLS-Gene_list-Unnamed_1; gb-2011-12-11-r117-S3.XLS-UPreg_gene-Unnamed_4; gb-2011-12-11-r117-S3.XLS-UPreg_gene-Unnamed_32; gb-2011-12-11-r117-S4.XLS-Upstream_HSF-Unnamed_1; gb-2011-12-11-r117-S4.XLS-Genic_HSF-Unnamed_1
Caption: Genome-wide expression analysis in response to heat shock using the Illumina BeadChip revealed **1**  Additional file 1Genes differentially expressed in response to heat shock stress. This file contains a list of genes differentially expressed in response to heat shock stress using Illumina BeadChip, analyzed using Beadstudio software  Click here for file
Genes (811): IRAK2, DHRS7B, PSMA5, ATP5MC1, EPDR1, UCHL3, MTARC2, MRPS15, ATP5MF, PRIM1, CSPG5, EEF1AKMT1, ACACB, MRPL50, OSTF1, SYTL4, ORMDL2, TMEM14B, TOMM7, TAF7, COX14, SCPEP1, CD46, NSDHL, RNF14, IQCK, ATP6V1G1, GPR180, HSP90AA1, SEC22B, MTBP, ARHGAP18, RNF181, ITFG1, EGR1, SLC39A7, SUCLG1, TRIM4, FOXD4L1, TIMP4, TP53I3, SERPINI1, IL6, BZW2, LRRC61, GINM1, SHQ1, RNF113A, IDS, PARP14, AGTPBP1, SDF2, PLPP1, FOCAD, GFPT1, IFIT3, PFKFB4, PNPO, MLKL, SERPINE1, DNAJA1, GPR137C, C5, C1orf53, PPIC, TRUB2, ITGB3BP, GBP1, ITGAE, GON7, EEF1E1, ITM2B, PSMD12, EMC3, SSB, ANKRD33, TIMMDC1, NUP155, DIPK2A, PYGL, EGLN3, PRPF18, MRPS17, ATP7A, RWDD2A, OLFM1, POLB, RGS2, SSR4, COL7A1, ZC3HAV1, COQ5, M6PR, TENT5C, FOS, FUT8, CLN5, SMARCA1, TSLIG2, COX5B, BPTF, TSC22D3, PHLDB2, CRIPT, PLPP3, STK3, PHF14, METTL25, UBC, PNMA2, CTBS, CSF2RA, GOLT1B, GLA, ZCRB1, DPYD, USP49, SIRT4, PSMA6, IRF1, VAMP8, EIF2AK3, DNAJB9, WDR45, AK2, FDPS, ATP6V0B, ZNF467, STAT2, ARHGEF3, IFIT2, GSTK1, NDUFA2, SDHB, BPNT1, NDUFB11, MSLN, PTPRG, NDUFB10, RPS23, KPNA2, ABHD14B, IFIT1, CNNM1, SLC39A10, VPS9D1, MRPL19, ATRAID, VMP1, CDA, H2AJ, HLA-E, ZNF684, ZCCHC17, TIMP1, MAP3K1, UBFD1, CSRP2, INTS13, PRSS35, POMP, TIMM17B, ST6GAL1, IFT74, ZNHIT1, SETMAR, GLRX, TSPAN31, TCP1, PPM1D, MICU2, CYP1B1, LAG3, ACTR6, APAF1, AHSA1, RARS1, CLYBL, TNFRSF11B, SLC20A1, COMMD3, SAR1B, UXT, MED21, AP4B1, RTRAF, HSD17B7, MYL6B, IFNGR1, YIPF5, BET1, CPEB3, GINS4, NKIRAS1, ZNF207, EFNB2, MUC1, VCF2, TINF2, INA, CHD9, RHOC, H3C8, GLS, REP15, ALPP, ARPC2, SF3B1, CFAP20, ARPC3, ABCA1, RASD1, S100A10, POLR2H, KRCC1, MRPS33, PIGF, NMRK1, TSLIG3A, PTRH2, RPP40, DNAJC7, CYP51A1, CHMP5, GGPS1, IQCB1, B4GALT7, PAQR4, COL2A1, NDUFA8, H2AC6, SLC25A51, ADI1, LAGE3, BMP6, SEC22A, HSPA1B, CGAS, HBEGF, CYBRD1, H2AC20, FBN2, FUCA1, DECR1, GCNA, ITM2C, XAF1, UBE2D4, PFDN6, SNRPG, NTPCR, ABCC3, ERCC5, LOX, RGS16, DNAJC12, INTS6, HEBP2, SCFD1, ACYP1, EFNA1, SZT2, OAS1, PDGFRL, TMTC4, PUS7L, EDF1, NCBP1, HSPA1A, DYNLT1, TMCO1, NXT2, MSRB2, TSPAN6, PIGX, AK1, COXFA4, ETFRF1, TMEM254, SPRYD4, TRIAP1, FNDC3B, TUFT1, SMIM19, PRADC1, SNIP1, SH3BGRL, CHCHD1, ATF6, TUBB3, TGFBR3, RIDA, COL8A1, LMOD3, VPS50, SLC8B1, DYNC1I2, H3C7, OMA1, ATG4A, MTIF3, SLC41A2, DPH2, ACO1, ATP5MC3, ABCB7, WFDC1, MCEE, RNF7, MSH6, ATG5, DHX32, MRPL32, BRK1, COX6A1, TMA7, RSPO3, YIPF1, IMPA1, LYRM1, RAPH1, HSPH1, ZNHIT3, IFI6, CFH, SUB1, PLSCR4, HDDC2, SLC1A3, AMY2A, EIF4A2, ABCA5, TCEA3, DAP, ATP11C, SCD, NME1-NME2, PRKAA2, PDCD10, HSPA1L, MRPS24, HACD4, PRPF40A, SLC5A8, BOLA3, PCCB, RXYLT1, RPP21, RPS7, KIFBP, ATP5PB, HIGD1A, SURF1, SH3KBP1, COPB2, TMEM45A, FDFT1, NDUFB5, AKR1C4, TNFAIP6, ID2, HSPB1, MRPL9, AKR1B1, C12orf57, EAPP, CFB, EMC6, PAPPA, NAGK, UAP1, JAK2, SEC61B, SETD9, BNIP3, SRPX, TRMT1L, PLSCR1, PRXL2B, SSU72, HTRA1, LAPTM4A, RSRC2, ASNSD1, TPD52L1, IGBP1, STN1, IER5, GNE, H4C1, TMED5, DYRK4, ERGIC1, DYNLL2, PPARG, DERA, USP42, RAET1G, IFI27, TMEM120A, EVI5, SAMD9L, DOCK11, METTL27, TIMM8A, PBLD, MFSD1, KLRG1, C1GALT1C1, KYNU, BICDL1, TTI2, GTF2F2, MMUT, PIGC, FH, ZNF200, ARMCX3, CHST12, SLC66A3, ECHS1, SPDYA, PARP12, REV3L, SPR, NDUFB8, YIPF4, METTL25B, LDHB, ZNF10, TSPAN9, P4HA2, OAS2, ENY2, DHX9, ZNF786, ITGA1, SLC6A12, TIMM23, TNF, KLHL3, LAMP2, NFE2, CHIC1, SLC25A13, FASTKD1, B4GALT4, ACTR10, ARHGDIB, APOO, HIBADH, SACK1A, ST6GALNAC4, BLZF1, C4BPA, RPL23A, KLRC3, IDNK, NDUFB4, SPACA9, DBN1, DPYSL2, RERG, PARP10, PNPLA8, TMEM9, CDK5R1, C1orf50, TEX2, NUP62CL, ANAPC13, MR1, RBM18, SLC2A6, ELOVL3, PSMA2, H3C4, ADCY3, ARG2, PDZD2, HIGD2A, OVGP1, MYOZ3, PGM3, OSGEPL1, ATP6AP2, RPS20, MRPL15, VAMP5, TMOD1, NTAN1, HDAC2, BAG3, BAZ1A, SUCLG2, ABRACL, EIF2B3, MMD, WASHC3, ELOB, MRPL13, SPINK4, TRPC1, HLA-F, C1GALT1, CYSTM1, LNPEP, EGR2, RANBP3L, CNOT4, NDUFS4, HOXA5, TMEM141, HLA-B, MPV17, H2AC8, ANXA1, NSL1, TMEM140, S100A3, SLC22A4, COX11, H2BC5, FANCB, PEX3, RALGDS, HSPA5, SLU7, BAMBI, MTCP1, SLC2A3, ATP1B3, IFI44, WDR46, CYB5D2, ERGIC2, NINJ1, DPM3, C1R, SMARCAL1, C1RL, SLC35B3, S100A11, TMEM59, SUCLA2, STX12, IFI16, UROD, TICAM2, SIRT5, CXCL16, MAST4, CEPT1, GLT8D2, PRDX4, NINJ2, DOCK10, ISG15, PAM, PROS1, PAQR8, REPS2, PHF11, INTS8, RIGI, LACTB2, ITGAV, MAP3K8, LMBRD2, DDOST, ACTA2, CHUK, CD99, XYLT2, GFPT2, MCM6, H4C15, ASIC1, FBXO2, PLGRKT, EIF2AK2, HELLS, H2BC15, NADK2, RARRES2, STAT1, EIPR1, SP110, YIPF3, CLIC3, SAP18, MSRB1, MICA, RSRP1, CETN2, MDH1, OASL, ZMYM6, YPEL5, EIF4EBP2, SRP54, SAR1A, LSM1, HAT1, POLE4, FGF18, NDUFA12, TMEM97, NELFE, ANKRD10, MGLL, SDHC, APOOL, ZNF84, RBIS, PSAP, NRP1, TGFBI, IDI1, PRRT2, MPC2, DHRS7, IFIH1, MRPL51, SPINK6, GBP2, LDAF1, TEX264, MRPL18, RAB32, OAS3, RGL1, CHAC2, FAIM, MBNL2, OPTN, RPL32, NDUFB2, USPL1, H1-2, SRGN, FAM120B, LRRC37B, SH3BGRL3, CTSL, NKRF, CCDC127, MRPL45, FRMD3, TAP1, SYF2, LMBRD1, SIPA1L2, H4C8, SCNN1D, APTX, TRIP11, PLOD1, DNAJB4, ORC1, MYLIP, DTL, TUSC3, IFI44L, SAT1, SIX4, CRADD, SOD2, PLPBP, SLC25A12, ANGPTL2, CIP2A, PSCA, ARMCX2, CCDC91, AMD1, CCT2, ST3GAL6, COMMD1, C14orf132, CCDC121, BBX, GMPPA, PPIL1, CD58, LIMA1, H4C12, CYB5R1, CASP8AP2, SSBP1, RANBP9, C2orf42, ANGPT1, TM9SF2, HSP90B1, HOXB7, ADPRM, CDH13, NUDT2, NFKBIZ, SUMF1, PLAC8L1, H4C5, GPHRB, IGFBP5, RAB3IP, NUDT5, GOLGA5, PON2, PCOLCE2, KGD4, TMEM187, MTRES1, TNFSF10, DPH3, H2AC18, LMAN2L, TSPAN12, CYB5B, HSPA6, PLOD2, IFI35, FAP, DCN, C1S, NMI, DYNLRB2, TAGLN3, RNASET2, FNBP1L, RNF13, HSP90AB1, CHST7, PERP, COMTD1, SPN, PPP1R7, MT1F, HSPA4, PDK4, CPSF3, TPM2, MTX1, ABCC4, OGA, MCTS1, TFPI, PTGS1, FBXO6, TDRD1, SFPQ, CREG1, RECQL, BOLA2, MVP, AKR1B10, MINDY1, TDRD7, CARHSP1, BTN3A1, GMNN, PHYH, YRDC, GLMN, ARID4A, RPA3, TUBB2A, COX17, SDHAF4, NABP1, EPB41L4A, NPC2, H2BC12, GPKOW, NDUFS2, CEBPZ, KIAA0408, MATCAP2, MRPL33, ZBTB20, H2AC17, PARP9, C9orf152, GTF3A, LIPA, TSPAN8, GLIPR1, SMUG1, GUK1, MORC4, ORC3, RPL41, SUSD1, TBC1D15, SLC44A1, SNX3, PCMT1, ACOT4, TXNIP, GRN, MEA1, GALNT6, PLA2G4A, JUN, NME4, DDX24, KREMEN2, SLC38A6, GGH, CD63, LSMEM1

Column: gb-2011-12-11-r117-S1.XLS-Gene_list-Unnamed_5; gb-2011-12-11-r117-S3.XLS-DNreg_gene-Unnamed_4; gb-2011-12-11-r117-S3.XLS-DNreg_gene-Unnamed_32; gb-2011-12-11-r117-S4.XLS-Upstream_HSF-Unnamed_6; gb-2011-12-11-r117-S4.XLS-Genic_HSF-Unnamed_6
Genes (1715): CCDC9B, ARPC5L, AURKA, CNPPD1, DUSP3, CES2, RIOK1, EIF4ENIF1, DDX21, TLE3, SLC11A2, UBE2E3, HAGHL, UBR4, HMGCR, RUNX3, CPSF4, AKAP13, TXNDC12, CKS1B, UBLCP1, ZNF800, PUS7, GALNT10, ARHGAP17, NR2F6, TMOD3, RAB21, LONP2, WDR20, ANKHD1, PTOV1, IMPDH2, DELE1, MRPL35, POLE, PPP2R5A, PTEN, NIBAN1, PSMD5, TRIM11, HOXC4, CNOT1, CUL4A, SEPTIN9, TNFRSF12A, PHF20L1, ZCCHC14, WWC1, ARHGDIA, HP1BP3, VPS18, FEM1A, DDHD2, RAP2C, EFTUD2, WASF2, SAPCD2, NGRN, ATP6V0C, SLC7A5, SCRIB, NR4A1, ARIH2, LMNB2, MAPKAPK5, USP22, JUP, SH3BP4, CDKN3, MYT1L, PFN1, MTMR12, CIRBP, LMO4, THOC6, TCF3, PKN3, UGT1A7, JADE2, ZRANB2, HK2, OPN3, IVD, DDR2, ELF4, VCF1, AP3D1, ZNF500, SOCS4, BRI3, EML4, LANCL1, SHISAL1, CTPS1, TRAF4, IRAK1, LRPPRC, AFTPH, NCAPD2, ZNF791, ZNF706, SNUPN, ANKS1A, MMP28, SRI, SPNS1, PRPF6, CEBPA, RPA1, FMN2, NR2F2, ZFYVE26, GNPDA1, ZSWIM1, DOCK5, DYNC1LI2, ST7, SH3PXD2A, DDIT3, YOD1, EIF2B1, TOP1, PPP1R35, TRIM47, CIC, CCNF, PCID2, PIGW, MID1, PHKA2, MAP2K4, KPNA2, MTMR3, PTPN1, F3, SMAD5, SPTLC1, CAD, CHRAC1, WRN, CAB39, THADA, SHTN1, FBXO5, KCTD5, GLI2, KCTD15, ZFPM1, RAB31, HASPIN, ADGRG1, STEEP1, UBE2E2, PRKX, DHPS, MSRB3, SLC7A6, DUSP12, BECN1, CDKN1B, PDPR, DUSP2, PIM1, SAP130, DXO, TUG1, POLR2D, POLRMT, E2F5, PTBP2, LAMC3, RSRP1, ARHGEF4, TPM3, ACTMAP, ANKZF1, ZNF180, NHSL3, LMNA, PPP1R3E, PSME4, PPP3CB, NIP7, PRRC2A, QKI, SF3A2, NOL8, ZBTB14, AP5S1, SCNN1A, CENPO, PHGDH, UFM1, CLEC2D, HGH1, ALDH5A1, SEMA6D, RIPOR1, IL11RA, APPL2, ZKSCAN4, NUCKS1, PLEKHH1, DDX42, UBE3A, ARHGAP23, FAM219B, TTL, HNRNPLL, AURKB, EVL, FKBP9, AIFM2, TARDBP, MYH9, POLR3E, ALPI, TMEM184B, SPIDR, DNAJC11, ZMIZ1, IRF2BP2, ATP6V1B2, DDIT4, DAG1, TRAPPC6B, AKR1C2, CCN2, ZBED4, CBX2, NDC1, USP21, TMEM185B, PTGR3, CCDC102A, TGIF2, RCL1, AP4E1, RARS2, UCK2, BTBD2, TK1, GTSE1, WDR45B, HROB, RPS6KB1, VEGFA, CASD1, NFX1, NOL6, RHPN2, LETMD1, ACOT9, ADRA1A, BMP2, CRLS1, ACTB, CLEC16A, DLST, PPP1R3C, ATXN2, TMLHE, EFEMP1, PPRC1, METRNL, RPL7L1, MOCS2, CARD10, USP34, CIPC, GRB2, AFF4, OBSCN, TOP3B, NQO1, HCFC1, CRK, RCC2, SRC, TUBB, DDX55, GOLGA2, GTF3C5, CAV2, STX16, TTC28, EFCAB14, NCDN, ZCCHC3, CENPN, GADD45A, ARMC8, ZNF629, RUSC2, NUP35, TXLNA, SLC30A1, NCOA5, SEPHS1, SLC25A6, ZNF281, MRPS25, CSNK1G2, DHX40, LAMA3, SLC2A14, DDX39A, TES, JAG2, SH3GL2, ZBTB5, REEP1, HERC2, WDR33, BCAR1, CHAF1A, SLC12A3, TRA2A, EIF5, NUDC, EGFR, USP4, CHAC1, PSMC1, NEFH, SUPT6H, MDC1, CRAMP1, KMT5C, PTCD1, ZNF22, TJAP1, TIA1, LTBR, DGLUCY, TRAPPC2, PIK3R2, WDR55, DENND6A, STT3B, CIT, NUP214, UBE2G1, UBE3C, ZNF106, ESPL1, PPP1R26, RAP1GAP, SPTBN1, SNX12, PTTG1, HES4, PACSIN2, XPO6, ZFAND6, SLC6A9, TMPO, SLC25A10, COPS7B, PLEKHF1, WNK1, NPTX1, AZIN1, KTI12, SMG5, TEAD4, SETD1A, MGAT2, EARS2, ZSWIM8, PPTC7, ZNF33B, RETREG2, CLTCL1, CAPN2, CBX5, UBN1, MKRN2, CRY1, SIAH1, RPS6KA3, MPZL1, SETD6, KAT8, LIPT1, METTL2A, RANBP3, TSR1, WRNIP1, TPT1, ZNF696, PHF19, ITPKA, PDPK1, ACACA, TBC1D2, METTL17, JDP2, AKAP12, PRKDC, RARA, CKAP2L, FLII, INSIG2, ANKH, PRPF31, IGFBP2, FAM8A1, SLC25A37, SOS1, SLC25A25, CAMKK2, CCAR2, RCCD1, ITGB4, SP1, RRS1, NME6, SLC7A2, DHX33, ASXL1, CHD4, USP14, RAD1, ARHGEF39, PTPN2, MAP4K4, CDC42EP3, SLC39A9, MTAP, SCIN, FBXO46, CDC25B, FARSA, AK3, DDX19A, PLAGL2, COL4A1, ARMC6, SORT1, KAT6A, TUBB8, EXOSC2, GRIPAP1, STOM, CDC25A, SERBP1, ARF3, GPATCH3, ATXN7L3, ZNF689, GFOD1, ATG4D, IKBKG, PPP2CB, MSI2, DFFB, EYA3, JARID2, FNIP1, RAB4A, CRIM1, DIS3L2, PFKFB2, SMS, ZNF282, BICRA, IDH1, SLC16A5, WDR37, WDR5, PIMREG, AK2, ILF3, KIAA1671, NGEF, KIFC3, CDCA3, WDR25, NREP, PRMT6, ARL6IP1, ANKFY1, FHOD1, WDR6, SMAD3, TMEM185A, SMOC1, CDKN2C, MCTP2, FBXO22, RBBP5, DBT, PRMT1, EIF4H, BTBD7, SNTB2, SMAD6, PHYKPL, IKBKB, ADORA2B, TRMO, OTUD5, DVL3, PFN2, PAXX, MBTPS1, MTMR9, GBA2, BCL7B, MAP7D1, UHRF1, TSR2, WDFY1, DNAJC14, PIEZO2, CREG2, WASHC2C, DNAJB12, UBALD2, PPP2R5D, SIN3A, ANXA2, AGO1, TOMM34, TCF19, HOXC9, SLC25A3, ZNF581, NLN, LARP1, ALDH3A2, ZBTB43, SNAPC4, CLCC1, CDK6, QSOX2, SYPL1, COBL, BBS10, ZNF234, HMGN2, R3HDM4, POLDIP3, HPDL, NCOR2, ZBTB22, TXNDC5, CNN2, MCOLN3, CCNYL1, DDX54, DIP2B, RITA1, ARL4A, BAG5, MACIR, DMAP1, TICAM1, BRD8, DDX46, IGFBP3, KLF12, SLC4A7, MEPCE, HOXD11, NBPF10, MAPK4, UPF1, NCAPH2, RABEP1, DMD, CEP72, SFT2D3, NDE1, ZNRF3, ATP13A1, ITFG2, RP9, MED12, MRGBP, STMN1, SIX5, SPRED2, SELENON, ZFAND5, ALYREF, KIF4A, TRRAP, RRAGC, PMP22, CEP95, YARS1, GTF2IRD1, ZNF586, NPLOC4, BCL2L12, GTF2IRD2B, PPM1B, SELENOS, MSH3, UBE2Z, WWC3, TRIOBP, SLC36A1, ZNF641, KIAA2013, TBL3, GOLGA3, PROK2, VPS4B, UGT1A10, KIF1B, OPA3, FGD1, PIR, ZNF343, FHL3, NOC2L, SLC39A1, CPNE1, ZXDB, DDX31, ADRB2, SIPA1L1, GAS1, ABCC1, LIG3, FOXC2, GPC5, DHX16, PAFAH1B1, TBX3, CCDC106, GRWD1, ATG9A, FASN, OGT, PPM1F, SLC71A2, ACTN4, PRCC, RPL6, KRAS, SQSTM1, CUL1, CBFB, ASB6, G6PD, EIF4G3, MED26, SLC41A1, CDAN1, CEP55, CNOT3, UBQLN4, GATAD2A, AGO3, MBP, SAE1, ZNF17, CNIH1, ANAPC1, TRAM2, PYGO2, MGST1, ODF2, FHL2, CHST3, DNAJC5, NUBPL, SOX13, PHACTR4, DCUN1D2, DIAPH3, RBM5, CDCA7L, ARL5A, AARSD1, TCIM, ACTR2, JAK1, GRPEL2, OSBP2, INPP5A, FOXF2, SPRED1, INTS15, SPOCK1, NR2C1, COMMD7, COA7, RHOT2, PCK2, UFSP1, ZNF746, RNF44, FECH, STK25, ZYG11B, ACSL3, CANT1, MTHFD1L, SDF2L1, TGM2, TEPSIN, KNSTRN, CTDSP2, PDE7B, FOXRED2, KCMF1, LRP8, PLEKHA3, ZNF165, TRIB3, USP1, GGA3, ACTR3B, PYCR1, SBDS, RFXAP, VAMP1, XPR1, AKAP10, CCT6A, ASIC4, TSC1, NDEL1, DPP9, TXNRD2, CRISPLD2, BRD4, TPM4, NCBP2, BTF3L4, CCDC124, ZNF217, NUSAP1, ECD, SFXN1, PRKRIP1, PPP1R15B, ATP6V0A1, RAB3GAP1, NADK, LRATD2, PLCL2, NFIB, SBF1, LAMC1, SPECC1L, RAE1, YY2, UBL3, DHX35, SLC9D1, EMD, TSLIG3C, PAK2, PIEZO1, TTLL12, IMPDH1, ERF, CDCA4, NCBP3, LARS2, HM13, NFIL3, FAAP24, SREBF2, CYCS, SYNJ2BP, TSNAX, KIFC2, IREB2, ZNF594, INTS1, GMFB, PLK1, TRIO, WDR35, HERPUD1, STRIP1, OXCT2, PLCXD1, AXL, PRR14, LAMP2, ZNF580, ENO3, KIF7, RNF41, FAM110B, PABPN1, ADAMTSL4, NUDCD3, ITPR1, TFDP1, ECT2, SLC38A1, DIO2, GCLM, PFKP, ASXL2, RHBDL3, ARID5B, H4C3, KMT5A, MYG1, TRIM41, ATP2A2, MYC, TRIM56, ST3GAL1, RXRB, BRD9, STAMBPL1, ADK, TFAP2A, MYADM, ZDHHC7, TBL2, IFRD2, ALKBH5, SHC1, TIAL1, VAV2, HOXC6, TMEM181, CANX, ABCB6, STK24, NASP, MRPS30, ITPRID2, RTL10, NSMF, FBXO7, KCTD20, MRRF, CTC1, BCL2L2, BRD3, ARID1A, PSMD3, NPC1, FIGNL1, TRIM16, MBD3, MT1A, TIMELESS, SLF1, ZNF770, SLC44A2, MIDEAS, AEBP2, NANS, MYH10, ZSCAN21, TDG, AMY1C, UNC50, RHBDD3, VPS36, USP5, FLRT2, DKK1, AP1S3, GSR, PDRG1, MAPKAPK2, MCM2, GLUL, CENPF, PSMD4, PDGFRB, NRM, EXOSC6, MSN, GPT2, PRMT2IP, LZTR1, LMO7, PROSER1, ZNF529, NAGPA, GYS1, PDSS2, SAP30BP, ZNF121, PIAS4, RFX5, TGIF1, PALS1, RABGEF1, PLEKHB2, BIN1, USP36, RHOBTB3, REPIN1, TRMT11, RBM15, STAU1, E2F6, HUWE1, MICALL1, CEP250, GAS2L3, PIAS3, XPO5, SRXN1, OSMR, MDFIC, SPEN, STX6, WSB1, MARS2, NCLN, RBL1, TMEM69, KIF5B, PHF20, MLLT6, PPP3R1, SDHA, TCF7L2, NUP210, RBM15B, CFDP1, RAPGEF1, PIP4P1, TNPO2, PRR11, SNAP23, ZWINT, TUBB6, MAP3K20, FBXO21, ADCK2, MARCHF5, EGLN2, PGBD1, NAPB, PNN, VGLL4, ZNF451, STEAP3, DDX41, RPE, CCDC117, PTGES2, SHB, CALML4, SEC24C, TRIP13, CXCR4, RNASEH1, CLCN6, DCP2, GSE1, KHSRP, MST1, PER3, MKX, SS18, PIGO, EMP1, GNPNAT1, ZNF212, SRPK2, EIF4G1, LRRC8D, TRAPPC12, TASOR, NUAK1, WDR62, SP2, SPAG9, ZHX3, MTNAP1, FBXO31, DAB2, BTBD1, TNFRSF1A, MGRN1, OAZ2, SMDT1, PPP2R2D, CYFIP1, FBLN2, PDCD2, VGLL3, KIAA1191, PSRC1, GNG12, MARCKS, MAP2K3, SMARCC2, PPM1H, ALG1, NSUN4, HYI, PHLDA1, ZNF260, DDX17, MAML1, TROAP, MEST, PNMA1, POLR1E, TACC2, IRX3, MAP1S, ABCC2, TOMM20, UBE2M, KRR1, KIF15, STK11IP, GAMT, NAP1L1, SALL4, MAPK1, APBB3, MOV10, LLGL1, CLASP2, IFT172, TRIM8, DNM2, DDR1, APOBEC3B, PCM1, PPAN, LITAF, IPO9, AUNIP, TLN2, TXNL4A, PAPLN, CAMK1D, SRCAP, DUSP1, MDM4, R3HCC1, FNTA, TGFBR2, SPDL1, ATP5F1D, PILRB, NUPR1, GTPBP3, PITHD1, ZFX, GCNT4, MKI67, SNAPC2, CLIP4, HDGF, GCC1, TBCD, NUDT16L1, SMARCA4, PLEKHG3, PLAU, RRP12, RAD23B, PABIR1, WWP2, PTPA, TRIM39, ITCH, ZNF618, DENR, TICRR, WDR43, BRPF3, MORC2, CCDC97, UBE2I, ROR2, SKP2, GTF2F1, ABI2, CSNK1D, GEMIN5, CAV1, RABL6, PRKAB2, NISCH, ARHGEF5, RNF187, FKBP1A, ACAD9, FNBP1, TAOK2, CEBPD, CSK, CPS1, MAN2C1, CTDSPL, MT2A, SETDB2, TRPM7, EMC8, PBK, HOXC13, SHMT2, CDK5RAP3, COQ10B, CSF1R, ZIC2, ITGA3, MTX3, TTC31, DENND4C, ZNF579, ATAD3A, ADM2, ADISSP, ELK4, CDV3, ZNF664, MAP2K5, UBE2C, NOMO1, CCNB2, FRAT2, SRP68, LMTK3, JUND, KIF2C, BCAT1, CAMTA2, SBNO2, KLF9, KHDRBS3, PTPN14, GPR37, OLFML2A, GNG10, ILRUN, IRS2, UBE2J2, TP53BP2, CLDN1, GCAT, NPHP3, TWIST1, HLTF, FAM222B, INTS14, DTNBP1, TSC22D1, SAFB, SACK1D, UPF3A, DDX28, DSG2, ADAM15, MACROH2A1, BRI3BP, PPP1CC, STRN4, SETDB1, TMC5, PLTP, GTF2I, SUPT5H, BCL2L1, TNFRSF6B, POGK, SPAG5, CAMSAP1, PLAGL1, TFCP2, GMEB2, MTA1, PISD, VPS37B, TIGD5, CBLL1, CCN1, IPO8, RNF10, ID1, TTLL5, MGAT4B, DDX47, PGAM5, TKT, ARHGEF7, MFSD12, FOXC1, SYNE2, CXCL16, PRC1, DEGS1, FOXO3, ARHGAP19, IARS1, ZNF142, ZNF219, TRIT1, ARIH1, TNRC6B, YTHDF1, CPA4, ITGB5, SEH1L, CLK2, NSUN5, RB1, SLC1A5, ARHGEF2, GGA2, TBC1D9B, ERRFI1, KIF14, MAP3K4, DNAAF5, CEP85, MAP3K14, LPGAT1, AIFM1, TLK2, TDRD9, POLR3H, STK35, ZNF174, DGKD, ZNF331, TNFAIP2, CHPT1, PRKAB1, SPRING1, SNX5, PLEKHA4, MNT, XPO4, SLC31A1, LACTB, SLC25A29, NUDT15, MBOAT1, ANP32B, AFG2B, AARS2, PLCD3, HEATR1, KRABD3, SS18L1, TPM1, OGFRL1, EIF3B, CCDC12, RIOX1, PCNX4, LMAN1, POLR1C, CDCA8, TUSC1, ENO2, FAM20C, LAMA1, ACTR1B, MFN2, CORO2A, FSTL1, MXD3, PYCR2, MCL1, SYDE1, MIMS1, LONP1, SCMH1, FREM2, CHD8, CNKSR3, ZBTB24, DHX9, TP53RK, FAM216A, XBP1, DOCK1, ASB1, CCNC, GNB1, UBAP2L, PDCD7, KLF13, FCSK, ACVR1B, ARHGAP21, VPS33B, RRAGB, ZNF740, ZRANB1, GABPB2, DIDO1, SMARCC1, TRIM28, YWHAE, PLEKHM2, LCMT2, PSPH, CMTM4, NDFIP1, TUBG1, CACUL1, CHTF18, PHF10, KIFC1, KIF1C, INTS11, CSNK1A1, PTMS, MYO5C, PMM2, NECTIN2, CTCF, CRKL, CNTRL, LSM12, ABCA2, CTDNEP1, SACK1H, RAC3, GRB10, HDAC4, HDLBP, DUS3L, CEBPG, PPFIBP1, FOXF1, TOP2A, SCP2, CSF2RA, MRPS27, EEIG1, DHTKD1, CDC42EP1, FAM110A, TENT5A, CITED4, EP300, DAZAP1, TRPV4, SLC5A6, ASNS, MYPN, NMT1, ZBTB7A, SLCO3A1, CDK5RAP2, CERS5, PLXNB2, EDC4, LFNG, ZBED1, KMT2C, NCOR1, KANSL2, HPCAL1, USF2, FOXM1, BSG, RANGAP1, STC2, BCKDHB, PIK3CB, PDCD11, ZNF692, PEX14, ABHD17B, RAVER1, DNER, SETD2, ZBTB17, BTBD3, FARP1, BEX3, PURB, EEF2K, LRIG2, FIRRM, KCTD10, UBAP1, PSMD9, GTF3C1, UBQLN1, MECP2, ZNF395, HMGCS1, LINS1, NSD1, NELFB, CPOX, RAB24, ZBTB48, EFHD2, REEP4, LSM14A, RAB5B, CERK, TMEM259, RYBP, ALDH3A1, AMER1, PDE4D, SPTAN1, USP7, ZNF668, CERS2, CNOT9, ANKRD54, DIAPH1, BRMS1L, RAD54L, STARD13, ZNF335, DPH7, THBS1, KIF11, ADNP2, PATZ1, C17orf58, POFUT1, BLOC1S6, AQP3, ARMC7, LBR, TRAF3IP2, CIAO1, LYRM2, UBE2O, C1QTNF6, UBP1, CPSF2, C1orf35, KIF24, CALM3, NRXN3, SLC25A24, CHMP4B, ATP6V0A2, NEK2, MTCL2, TUBB4B, CYB5D1, RBMS1, GOSR1, ZNF707, CASC3, RNPS1, MEF2D, POLR2A, MLLT10, INSIG1, PUSL1, DSP, CEBPB, DHX34, TMEM70, NIPA2, KRT80, RRM2, EXOC8, SREBF1, SGPP1, GCLC, HSPD1, CASP9, RABGAP1, DPP7, PCBD2, CLPTM1L, LRRFIP2, PSAT1, STAT3, NFYB, SH3BP5L, MCCC2, PRP4K, FOXJ2, FAM217B, MRTFA, WDR82, MAMDC2, SRRM2, PLEKHG4, PHF2, PARP6, SNAP29, CTNNA1, TLCD3A, KIAA0319L, BCAS4, TBC1D10B, LPP, DCLRE1C, JPH2, THRAP3, CHMP1A, CACYBP, DLGAP4, ID3, HTATSF1, PSMB4, MRPS10, RECQL4, SPG21, SPATS2, FAM20B, MYO1C, VPS4A, CTDSP1, UAP1L1, UPP1, ARHGEF18, THAP1, EP400, MAT2A, IQGAP3, SGO1, DHX38, CLPTM1, KLHDC3, DDX51, TRIM45, E2F2, PURA, AXIN1, VARS2, ZMYM3, AJUBA, METTL16, KIF20A, ADSL, PIM3, BLMH, RERE, NRDE2, IGF1R, NT5DC3, SNX27, MZF1, CENPB, VIRMA, SLC16A6, RHOF, TWF1, ADARB2, FBXL17, CDH2, NFE2L1, RNF126, ATF4, MBD2, MDN1, C18orf54, FBXO11, CABLES1, PRPF8, UBTF, NOG, DVL2, PAXIP1, TBL1XR1, CHERP, CBX6, HECTD2, SOWAHC, TTLL4, KLHL21, PPP1R10, BOP1, FUBP3, STK4, MBD6, TRERF1, TNPO1, ODC1, UBAP2, TCHP, LEMD2, CNOT11, PFAS, PTP4A1, ESF1, LIG1, GEMIN4, TTF2, CREB3L2, PRKAR2A, ACIN1, SLC7A1, MAT2B, H1-10, ZNF444, BLTP2, PRKCA, CTPS2, GID8, EDC3, TXNRD1, COP1, ZNF544, PLEKHA2, RXRA, DDX18, ZNF789, NUP188, TOP1MT, SAMD4B, ISL1, TNRC6A, VAT1, NUCLEOLIN, PBX1, PXMP2, RAB20, MYL9, GLTP, VPS52, ZSCAN31, ATP1B1, AP2B1, FGL1, GRK6, ANGEL1, AHRR, KRT18, ZNF473, SLC25A15, ZMYND19, CASP2, TLN1, GATAD2B, CDK2, SLC4A2, SCARA3, SECISBP2, YWHAZ, SPHK2, SMG9, MIDN, STXBP1, EEF2, TMEM94, DRC4, CLN3, SETD1B, DGCR8, SENP6, TMEM41A, CENPA, TEF, CHSY1, CDCA2, FAM120A, RAI1, CREBBP, UBALD1, PRKAR1A, TBCC, RNF40, TAF4, OXCT1, MTMR4, RAB11FIP3, B3GALT6, RAB22A, MRPL43, SDC4, ZNF573, CAMKMT, SLC47A1, CDC42BPB, REXO1, NT5DC2, INTS3, GNA11, MARK3, VCPKMT, RBM12, SLC35E1, MAFG, STX2, COL4A2, RTL6, KBTBD2, COPRS, CSDE1, UNC45A, FIZ1, PDCD6IP, RANBP10, EIF1, GTF3C2, PA2G4, DLG5, BRD7, ISG20L2, IFRD1, RAB12, CDC50A, PKP4, UBR2, TXN, CCNY, RMI2, TAF5L, SRF

Column: gb-2011-12-11-r117-S1.XLS-Gene_list-Unnamed_9
Genes (714): UTY, PIK3R1, RLN1, MUC21, LMNB1, DNTTIP2, FIGNL1, ANKRD45, QPRT, RAMAC, CSGALNACT1, CREM, ADAT1, ICE1, FIS1, EDN1, RNF222, YTHDF3, SOCS5, DYNC1I1, RHOBTB1, ACTBL2, RBM22, IDH3G, VMO1, RHOBTB2, TP73, SMN1, UNC5A, SEMA4B, OSCP1, FOXG1, NBL1, LEUTX, MAOA, SH2D3C, NDUFAF3, NCOA5, CPXCR1, FUBP3, DPH2, LCTL, AGAP4, METTL5, RUBCNL, CLEC4M, INPP4A, ABHD16A, SYBU, SYNE1, KDM4B, CTNNB1, KIF6, AZGP1, RPS15, B4GALNT2, PTGDS, HLA-DOB, CES5A, AKIRIN2, GSTM4, ZNF577, ANGPT2, PCBP3, CST5, LNX2, SPATA31G1, SLC12A3, QKI, HPN, CBY1, MRS2, CHCHD7, PAF1, PAXBP1, ADGRG2, RBCK1, OXA1L, RAI2, MBD4, KRT23, TTI1, GLRA1, POFUT2, FAIM, LMAN2L, COX11, RNF38, ABRAXAS2, UBE2C, SENP3, HHIPL1, PCDHGA6, TUBGCP5, MYO15B, OCA2, KIF4A, GPRASP3, WDR87, ARSL, PCYT2, TRAPPC2, PLA2G10, POLR3H, MAPK9, MAP4K1, CLCNKA, SPAG11B, STARD4, ECM1, PRRT1, CLEC10A, SOX13, ENAH, CMTM3, MTX2, ZNF260, EAF1, GFOD2, IQCF3, TAB2, RUNDC1, GHDC, INPP5K, RBM34, RAB40A, GAGE6, MUC20, PPP6C, MARS2, GNAS, GPS1, SAMM50, SETD6, SYTL5, DDIT4, RTP2, PRAMEF15, FBXW11, FGF1, FILIP1L, SUMF2, AURKA, EFNA5, MNT, MOG, PDCD4, NRK, ZC3H13, DCTN1, OR1L1, ENTPD3, UBR2, FECH, CYLD, LST1, IL31RA, ZNF431, FBXL13, ZNF706, ELOA, CD33, GABBR1, OR2F1, CD40, BCL2L12, C19orf38, CMPK2, TNFSF13B, HNRNPU, POC5, CD1E, TGM2, PAX1, ATP5F1C, TMED7, LGALS1, TP53TG3, CRIP3, PLXNA3, C9orf40, GP2, NAA60, NOTO, ASPH, ATG12, TCEANC2, NAB1, DMXL2, BIRC5, ZNF627, GSN, GNA12, UBE2M, OTUB2, NUP58, TRIM14, EIF4G1, SAMSN1, TUBGCP3, CCDC85A, ULBP1, SOX1, C4A, COPG2, COX7B, DAZ3, RAB17, KCNMB2, H2AC16, TREX2, DNAJC19, EPB41L4B, HNF1B, POT1, FAM219A, RPS6KA2, GMPR2, GH2, NPM1, ALPK3, BMP4, ZDHHC14, ATCAY, CHDH, SAMD13, RAD54B, PRKAG3, NREP, BMI1, HSPA1A, YIPF5, RNF170, TCF7L1, MFSD6, PREB, DOK6, ENDOG, BAIAP2, KCNQ2, PGLYRP4, APLP1, ZNF606, MECP2, IFNA13, FOXRED2, KLK3, CRIP1, GPR17, CALD1, ZMYM3, SLFN5, ADGRE2, NIPA1, GOLT1A, ELN, ACBD4, PLOD1, RHCE, FBXO9, ZNF786, ATL2, APOBEC2, ACAP2, HMGXB4, PTPRS, IKZF3, TAB1, ADK, MARCHF8, THBD, IKZF2, ADD2, ANKFY1, CELSR2, KATNIP, BDH1, ARMH3, ADTRP, INTS10, DMKN, ZNF609, IGSF11, LTBP4, LDLRAD4, USP16, DYRK1A, URM1, PAX8, TTC39C, ALOX15B, ADD3, HSD17B10, CHAC1, PTPN20, H2AC7, COPS2, PLAGL1, MAP7D2, YWHAZ, FUT3, ZNF331, CA11, SLC18A1, ZFYVE26, GGT5, STX12, CT47A10, CST9L, HDGF, AP2M1, P4HA2, SEC24C, SHISAL2B, DPP10, AURKAIP1, SERPINB2, BSDC1, SLC16A1, DHX16, NTSR2, POMT1, GJB6, BUD31, AMER1, WASF1, NCR3, DNAH3, HNRNPH2, ZC3H4, PCDHGA11, MRPL22, WASF3, NFATC4, ABHD12B, NFATC1, CBX2, CD19, TRMT2B, ATXN2L, RPP38, DLX1, UPF3B, NF2, CNOT10, ICE2, ZNF879, PRAMEF2, RINT1, SPRED3, BFAR, ABI3, STOML1, XAGE1A, CDKAL1, KLHL30, RPAIN, MEIOC, RGS11, NRP1, SLC8A3, ALG3, MITF, B4GALT4, PPP2R2B, PLPP5, MOV10L1, OR1K1, FUOM, ATOH8, ELK1, ZNF407, ZNF630, TXNDC15, P4HA1, C20orf144, MYH4, NFKBIL1, TPRN, SLA, ZNF596, DNASE1L1, SHD, DMAC2, TMEM69, AFF2, IP6K2, TREML2, RPL23A, CACNA1G, RCOR1, SEMA3B, BLVRB, DDR1, HSFY1, GORAB, CCHCR1, SLITRK2, PARVG, PSCA, PLEC, MSH5, ZNF714, ADCK5, TCERG1, FCGR2B, CALHM2, MAGED4B, UTS2R, PRKAA2, RHOXF2B, UBXN2B, ASGR2, FBXL16, ZDHHC7, TMEM91, SAR1B, NR2F2, YPEL5, SEC22B, CD37, MMP23B, CASQ2, FCGR3B, GADD45G, E2F3, EPDR1, HMGCL, POC1A, POLR3A, GBP3, NAIP, CD22, WWP2, EML5, TMEM250, MAGIX, ELP5, JPT1, RALY, UBE2B, TANC1, CARF, MCEE, TOR2A, EIF3L, AOC2, CALM2, EIF2AK1, XYLT1, C19orf73, RHBDF2, NR4A3, IGFALS, MYLK, USP11, KCNIP2, SCX, EIF2B4, STARD3, AKIRIN1, CLK1, SSR1, REG3A, C5orf52, DET1, SLC4A7, VWA8, CDC16, ZKSCAN5, KLHDC8B, FN3K, ZNF274, GNPDA1, NDRG3, FURIN, HLA-DRB1, FAN1, H4C14, CR2, TFAP4, PODXL2, KCTD5, SSX2IP, CYP3A5, NECAB2, ABHD13, MAGED1, CCDC28A, ZNF286A, MAGEB10, ANKRD16, MRI1, TES, NYX, SGCA, BANP, HOXA3, PDE4DIP, RTN1, PABPC1L, ZNF185, ASAP3, CABYR, PDE1C, RNASEL, VPS13C, KIAA0930, GYG2, MYH1, TNFSF15, DMTF1, SERTAD2, POLR2H, FHL1, PLEKHJ1, CACNB1, CTSZ, PPIC, GSTZ1, HK1, MARK1, SEPTIN12, CYRIA, GLE1, FRA10AC1, PIN4, PTPN3, ANTXRL, IL20RB, PTAFR, ATP1B1, ZBTB38, MED18, KRCC1, PRKRA, H2AC19, FBXO22, EMILIN1, CT47A9, LRRN3, ORMDL3, PSMC3IP, NTAQ1, CDK10, IMPDH1, MID2, LCK, RNF19A, TRAPPC14, ARHGEF18, CNTNAP4, C21orf91, PTX3, SLC34A3, IAH1, LFNG, DEFB107B, NEDD4L, FYCO1, ZDHHC23, IFNA5, CSNK1A1, ZIC1, LRRC1, UBE2I, CAPNS1, XRCC3, SUMF1, FNDC3A, GABRA1, UQCC1, VPREB3, NQO2, KCNK1, MCM4, PTTG1, EMB, PRRX2, ZFHX3, ARID4A, MLN, TAPBP, ADGRF3, HSDL1, DUSP7, IVL, GABARAPL2, KRABD4, ZNF37A, SUMO2, CT47A11, IDI2, IL1A, GNG4, TNRC6B, GTF3C2, OR2M5, PUS7, PMEPA1, TBXT, CD8B, FUT8, CIMIP4, ZNF490, PRPSAP2, MAMLD1, TMED4, ROBO1, APTX, XAGE1B, C9orf78, GFI1, MCF2L, C18orf63, STRIP2, SPAG1, FCGR3A, PCDHGA9, FDPS, ANAPC11, ARHGAP27, DCBLD2, FANCG, OPTN, IFNA2, ZFX, ZNF529, FLOT2, ATRAID, ZDHHC8, ZNF669, EN2, SPIN4, ENOX1, TACR2, GAS6, ARHGDIG, DOCK3, PSTPIP1, SSC5D, FAM163A, TMSB15B, ACO1, SMPD4, TRAF3IP2, VPS37A, HLA-DPB1, NEDD8, ZNF226, SSX5, FOXA1, REEP1, PRNP, BRS3, RUFY1, TSC22D3, DNAI2, SPTB, SORCS1, SFR1, GAGE8, HP1BP3, PDE11A, DUSP3, ADCY10, CES1, FBXO24, FAM131A, TXNDC16, JMJD6, TAMM41, MACROD2, ESRRG, KIF23, PTCD3, SSTR1, SLC22A13, DNAJB8, HLA-DQA1, EVX1, HR, GOLPH3L, PTCH2, NAA30, SPRTN, ST6GALNAC3, ABCB4, MEOX2, MBTPS2, DEFB132, PLEKHS1, SLIT1, IPO4, TMEM230, AHRR, DAG1, PIAS2, SERPINE2, PBRM1, PCDHA10, CRYL1, AADACL3, AMELY, FBXL3, SHB, NEK6, RPS27, VAT1L, H3C4, MYOM1, CRYGB, PPP1R8, RDH12

Column: gb-2011-12-11-r117-S7.XLS-71_genes_HSF-site_only_in_Alu-gene
Caption: that this could be mediated through HSF binding in Alu repeats. Additionally, we observed **7**  Additional file 7Genes with HSF sites only in Alu regions. This file contains a list of all the up-regulated genes where the HSF sites in the upstream region are present exclusively in Alu sequences  Click here for file
Genes (67): GLT8D2, NSL1, GNE, SYTL4, FANCB, ATP7A, MTRES1, ATP11C, MRPL51, COX6A1, DNAJC12, INTS8, VAMP8, FBXO6, EAPP, PLA2G4A, PHLDB2, NKRF, S100A10, H3C7, USP49, BPTF, GINM1, SPDYA, SFPQ, ISG15, RNASET2, MR1, WDR45, BAG3, CPEB3, ZNHIT3, AK2, SDHAF4, PSMD12, BAZ1A, NDUFB2, UAP1, IMPA1, SAT1, LDAF1, ATP1B3, TNFSF10, NUP155, TSPAN9, CCT2, TMEM254, ITM2B, TRIM4, SMARCAL1, PSAP, ITGAE, IFIT1, GUK1, PARP12, CNOT4, SAR1B, HAT1, CYBRD1, EIF2B3, SSB, CGAS, IRAK2, SLC6A12, LRRC37B, SF3B1, PDZD2

Column: gb-2011-12-11-r117-S5.XLS-136_genes-gene_name
Caption: Amongst these, we observed signals in 136 transcripts in the antisense array (Additional file **5**)  Additional file 5Correlation of HSF sites to antisense signals. This file contains the HSF sites positions relative to the antisense signal co-ordinates from the exon array for down-regulated genes  Click here for file
Genes (134): NFX1, TLN1, FUBP3, SFXN1, ST7, ZNF106, HEATR1, RBMS1, NADK, UBQLN4, DELE1, ANKH, CLCN6, XPO5, KIF1B, TRRAP, GYS1, ATP6V0A1, SPTBN1, E2F2, MLLT6, EIF4G3, RAB22A, PTPN14, SLC1A5, GALNT10, SLC12A3, PHF10, PDE7B, AFF4, PPP1R15B, NUP210, MAPKAPK2, CYFIP1, PRPF8, IVD, ACTR2, HM13, CRIM1, CDCA8, ATAD3A, AKAP13, TCF7L2, DLG5, TAF4, MOV10, KMT2C, SHC1, HMGCS1, ZNF573, KAT6A, CPSF4, LAMA3, GLI2, NUP188, RERE, NCOR2, SHISAL1, TCF3, IPO8, MAP3K4, DIAPH1, JADE2, SLC25A6, MKRN2, PFAS, PHYKPL, GTF3C1, FBLN2, SPRED2, SCMH1, USP34, MAML1, LETMD1, TSLIG3C, SNAPC4, CTNNA1, SPEN, SLC38A1, PAXIP1, GRB10, GTF3C2, G6PD, UBR4, ABCC1, NGEF, PTPN1, BTF3L4, ARID1A, PNN, ARIH2, PAPLN, FBXO22, ZNF746, FARSA, PBX1, TRA2A, NUP214, VPS18, ALDH5A1, MDN1, MDFIC, WDR43, NCLN, ADGRG1, UBE3C, PILRB, TKT, TRAM2, CLN3, BCL2L1, IFRD1, PIEZO1, NSD1, HERC2, PCBD2, MPZL1, TTLL12, SBNO2, TXNRD2, LMNA, STK11IP, KIF14, RAD54L, NCAPD2, TRIOBP, DYNC1LI2, TNPO1, FREM2, ITPR1, GTF3C5, HUWE1, STT3B, PRKDC

Column: gb-2011-12-11-r117-S5.XLS-78_genes_HSF_within_5kb-gene_name
Genes (76): EIF4G3, ITPR1, SHISAL1, SLC38A1, KMT2C, DYNC1LI2, UBE3C, HMGCS1, TKT, USP34, NUP188, CYFIP1, TRIOBP, PNN, PRPF8, PFAS, CRIM1, MAPKAPK2, TXNRD2, BTF3L4, NGEF, TAF4, RERE, RAD54L, ZNF746, PHYKPL, LAMA3, SHC1, SLC12A3, IVD, CLN3, KIF1B, ARIH2, AKAP13, FBXO22, SBNO2, ACTR2, ABCC1, FBLN2, MPZL1, MAML1, CPSF4, SLC25A6, VPS18, LETMD1, FUBP3, GTF3C2, CLCN6, STK11IP, PRKDC, NUP210, IPO8, MLLT6, ATAD3A, NSD1, MDN1, UBR4, TCF7L2, DELE1, ALDH5A1, LMNA, PCBD2, SLC1A5, ZNF573, CTNNA1, GTF3C1, NFX1, HERC2, HUWE1, SNAPC4, XPO5, KIF14, RAB22A, WDR43, GTF3C5, TSLIG3C
